Paper: PMC9886283 (part 145 of 238)
Gene lists read by software from the paper's tables and supplementary files (Rummagene). Names were converted to human gene symbols, whatever the organism studied; row order is not kept.

Column: Table1.XLSX-target_module_dn_symbol-Unnamed_101
Caption: Click here for additional data file
Genes (2435): A2M AASS AATF ABCA2 ABCA8 ABCB6 ABCC8 ABCD2 ABHD6 ABHD8 ABI1 ABLIM3 ACADSB ACAN ACAT2 ACE ACLY ACOT11 ACOT9 ACSL3 ACTR1A ACTR6 ACTR8 ACVRL1 ADA2 ADAM11 ADAM23 ADAM9 ADAMDEC1 ADAMTS6 ADARB1 ADCY1 ADCY2 ADCY7 ADD1 ADGRA2 ADGRB3 ADGRE5 ADGRF5 ADGRL1 ADGRL2 ADI1 ADIPOR1 ADIRF ADISSP ADM ADO ADORA1 AEN AFG3L2 AFTPH AGBL2 AGBL5 AGFG1 AGFG2 AGPAT4 AHCY AIF1 AIMP1 AK2 AKAP6 AKAP7 AKR1B1 AKR1B10 AKR7A2 ALAS1 ALDH18A1 ALDH1B1 ALDH2 ALDH3A1 ALDH3B1 ALDOA ALG3 ALG6 ALG8 ALMS1 AMBRA1 AMOT ANAPC5 ANGEL1 ANGPTL4 ANK3 ANKMY1 ANKRD11 ANO10 ANXA1 ANXA3 ANXA4 ANXA5 ANXA6 ANXA7 AOPEP AP1AR AP1G2 AP2M1 AP3D1 AP4E1 AP5Z1 APBB3 APC APEH APEX1 APH1B APOBEC2 APOBEC3C APOBEC3G APOBR APOC1 APP AQP3 ARAF ARB2A ARF1 ARF3 ARF4 ARHGAP1 ARHGAP10 ARHGAP17 ARHGAP24 ARHGAP25 ARHGAP45 ARHGDIA ARHGEF10 ARHGEF15 ARHGEF3 ARHGEF40 ARID3A ARK2N ARL1 ARL14 ARL2 ARL6IP1 ARL6IP4 ARL6IP5 ARMCX4 ARMCX6 ARNT2 ARPC1A ARPC1B ARPC5 ARPC5L ARPP19 ARPP21 ARSA ARSB ARSD ASB13 ASB9 ASCC3 ASF1B ASMTL ASNS ASPSCR1 ASS1 ASXL1 ATAD3A ATF1 ATF4 ATF5 ATF6 ATF7IP ATG12 ATG2A ATG3 ATG4B ATIC ATMIN ATP11B ATP13A2 ATP13A3 ATP1A3 ATP1B1 ATP2B3 ATP2C1 ATP5F1B ATP5F1C ATP5IF1 ATP5MC2 ATP5MC3 ATP5MJ ATP5PF ATP6AP1 ATP6V0B ATP6V1B2 ATP6V1D ATP6V1G1 ATR ATRNL1 AUNIP AURKA AURKAIP1 AZGP1 AZI2 B3GALT2 B3GAT1 B3GAT3 B3GNT2 B4GAT1 BAALC BABAM1 BABAM2 BAG2 BAG5 BASP1 BATF3 BAZ1A BAZ2B BBLN BBS4 BBS9 BBX BCAP29 BCAS3 BCL7A BCL7B BCS1L BDH1 BDH2 BECN1 BEX1 BFAR BFSP1 BID BIN1 BIN3 BIRC2 BIRC5 BLCAP BLK BLMH BLTP2 BLVRA BLVRB BMAL1 BMAL2 BMI1 BMP2K BMS1 BNC1 BNC2 BNIP3 BNIP3L BORA BPHL BRAP BRCA1 BRD8 BRD9 BRIP1 BRIX1 BRPF1 BRSK2 BRWD1 BSDC1 BSN BST2 BTBD1 BTBD3 BTF3 BTN3A2 BTRC BUB1B BUB3 BZW1 C11orf24 C17orf75 C1QA C1R C1RL C1orf115 C1orf159 C1orf21 C2CD5 CA10 CA12 CACFD1 CACNA1C CACNA1I CACNB3 CACNB4 CACYBP CAD CADM4 CALCOCO1 CALD1 CALU CAMK1G CAMP CAMSAP2 CAND1 CANT1 CAP2 CAPNS1 CAPZA2 CAPZB CARM1 CARMIL1 CARS1 CASC3 CASK CASP3 CASS4 CAST CAVIN2 CAVIN3 CBFA2T3 CBLN1 CBR4 CBX3 CBX5 CCDC170 CCDC181 CCDC28A CCDC57 CCDC59 CCDC85B CCDC86 CCDC88A CCHCR1 CCL13 CCL16 CCL18 CCL19 CCL5 CCNA2 CCNB1 CCNB2 CCND2 CCNG1 CCP110 CCSER2 CCT3 CCT4 CCT6A CCT7 CD151 CD163 CD28 CD302 CD320 CD3G CD44 CD6 CD68 CD81 CD84 CD9 CDADC1 CDC123 CDC20 CDC25B CDC25C CDC27 CDC37 CDC37L1 CDC42 CDC42EP4 CDC45 CDC6 CDC7 CDCA3 CDCA4 CDCA8 CDH19 CDH2 CDH20 CDH6 CDH9 CDIP1 CDK1 CDK19 CDK2AP2 CDK5 CDK5R2 CDKAL1 CDKL3 CDKN1A CDKN3 CDS2 CDT1 CEBPB CEBPZ CENPA CENPC CENPF CENPN CEP112 CEP131 CEP295 CEP55 CEP57 CERS4 CERT1 CES2 CETN2 CETN3 CFAP44 CFAP74 CHAC1 CHCHD2 CHERP CHI3L1 CHKB CHMP2A CHN2 CHP2 CHPT1 CHRNB1 CHST10 CHSY1 CIAPIN1 CIRBP CKAP2 CKAP4 CKAP5 CKS2 CLCN3 CLDN7 CLEC10A CLEC1A CLEC2D CLEC5A CLIC4 CLN6 CLSTN1 CLTB CLTCL1 CLUH CMC2 CMPK1 CNDP2 CNGA1 CNIH1 CNOT6 CNPY2 CNR2 CNTN2 CNTNAP2 COA1 COA3 COA7 COG2 COG4 COL5A3 COL6A3 COL8A2 COLGALT1 COLQ COMMD4 COMMD9 COPB2 COPE COPS2 COPS3 COPS4 COPS6 COPS7B COPZ1 COQ2 COQ3 COQ4 CORO1A COX17 COX6A1 COX7A2 COX8A COXFA4 COXFA4L2 CP CPEB3 CPED1 CPLANE1 CPNE1 CPNE3 CPSF6 CPTP CRABP2 CRK CRKL CRMP1 CRYBG2 CRYL1 CRYZ CS CSAD CSDC2 CSE1L CSF1 CSF1R CSF2 CSK CSNK1E CSNK2A2 CSNK2B CSRP1 CST3 CSTB CSTF2T CTNNAL1 CTNND1 CTNND2 CTNS CTPS1 CTSS CUL2 CUL4B CUL7 CUTA CUTC CXCL10 CXCR2 CYBB CYBC1 CYCS CYFIP2 CYP27A1 CYP27B1 CYP46A1 CYP4F11 CYP51A1 CYRIA CYTH2 CYTH4 DAAM2 DAG1 DAPK1 DAPP1 DARS1 DARS2 DAZAP1 DBF4 DBF4B DBN1 DCHS1 DCK DCPS DCTD DCTN3 DCTN6 DCUN1D2 DDAH1 DDHD2 DDI2 DDIT4 DDR2 DDX18 DDX25 DDX39A DDX3Y DDX42 DDX47 DDX50 DECR1 DENND1B DENND6B DENR DERL2 DES DFFB DGCR2 DGCR8 DGKG DGKQ DHCR7 DHRS1 DHX38 DIMT1 DIPK1A DIPK2B DIRAS2 DKC1 DKK1 DKK3 DLAT DLG1 DLGAP5 DNAAF5 DNAI7 DNAJA1 DNAJA3 DNAJB2 DNAJB4 DNAJB9 DNAJC2 DNAJC22 DNAJC24 DNAJC28 DNAJC8 DNAJC9 DNASE2 DNM1 DNMT1 DNPH1 DOCK1 DOCK3 DOCK5 DOK2 DOK4 DOP1A DPEP1 DPF3 DPH2 DPYSL3 DRC4 DSC1 DSG2 DTL DTNA DTYMK DUSP11 DUSP14 DUSP2 DUSP3 DUSP5 DUT DYM DYNC1LI1 DYNC2H1 DYNLRB1 DYRK1A E2F8 EBAG9 ECH1 ECHDC3 ECHS1 ECSIT ECT2 EDN1 EED EFCAB11 EFCAB14 EFHD2 EFNA3 EFNA4 EFNB3 EFR3B EFS EHD1 EHD3 EHMT1 EIF2AK1 EIF2AK3 EIF2B1 EIF3A EIF3I EIF3J EIF3K EIF3L EIF4A3 EIF4B EIF4EBP1 EIF4H EIF5A2 ELAC2 ELAVL4 ELF1 ELK4 ELOB ELOC ELOVL4 ELOVL6 ELP5 EMC8 EMID1 EML2 ENDOG ENO1 ENOPH1 ENTPD3 ENTREP2 EP300 EPAS1 EPB41L4A EPB41L5 EPHA5 EPHB4 EPHX3 EPN3 EPRS1 EPS15 EPS8 ERBB2 ERCC6L ERGIC2 ERH ERP29 ESD ESPL1 ESR1 ETFB ETNK2 EVPL EXOC1 EXOSC2 EXOSC4 EXOSC9 EXT1 EZH2 F3 FAAP100 FADS2 FAM131A FAM131B FAM20B FAM216A FAM222B FAM50A FAM50B FAM53B FANCC FANCI FAR2 FASTKD2 FASTKD4 FASTKD5 FBN2 FBXL14 FBXL4 FBXL7 FBXO2 FBXO21 FBXO3 FBXO38 FBXO42 FBXO5 FBXO9 FBXW4 FCGR2B FCGR2C FCHO1 FCN3 FCRL2 FDFT1 FERMT2 FFAR3 FGF12 FGF13 FGF14 FGFBP1 FGR FHIT FHL1 FHL2 FHOD3 FIBP FICD FILIP1L FIS1 FKBP11 FKBP14 FKBP15 FKBP1A FKBP2 FKBP4 FKTN FLCN FLI1 FLNA FLOT2 FLT1 FLT3 FN3KRP FOLR2 FOXC2 FOXF2 FOXI1 FOXJ3 FOXM1 FOXO3 FPR1 FRMPD1 FRS2 FSTL1 FTL FUS FXYD6 FZD1 FZD10 G0S2 G3BP1 G6PC3 GAB1 GABBR2 GABPB1 GABRA3 GABRA4 GABRG2 GABRP GAL3ST4 GALC GALE GALNT7 GANAB GAR1 GAS6 GASK1B GATA2 GATAD2A GATB GDAP2 GDI2 GET3 GFPT2 GFRA2 GGCT GGH GGNBP2 GGPS1 GIGYF2 GIMAP5 GINS1 GINS2 GINS3 GIPC1 GIPC2 GJA1 GJA4 GJA5 GLB1 GLO1 GLOD4 GLRX5 GLS GLS2 GLT8D1 GMFB GMIP GMPPA GNA11 GNA13 GNB2 GNG10 GNG12 GNG4 GNG5 GNPDA1 GOLGA2 GOLGA3 GOLGA7 GOLGA8A GOLPH3 GOLT1B GORASP2 GPAA1 GPC3 GPC4 GPC5 GPLD1 GPR137 GPR157 GPR161 GPR3 GPR4 GPR63 GPR85 GPRASP1 GPRASP3 GPX1 GPX4 GRAMD4 GRAP2 GRB7 GREM2 GRIK1 GRIK4 GRIK5 GRIN1 GRM1 GRN GRSF1 GRWD1 GSR GSS GSTM2 GSTO1 GSTZ1 GTF2A2 GTF2H5 GTSE1 GUK1 GYG1 GYS2 GZMH H2AC6 H2AX H2AZ1 H2BC11 H2BC9 H3-3B HACD2 HACD3 HAPLN2 HARS2 HAUS4 HAUS6 HAX1 HCFC1R1 HDAC2 HDAC4 HDAC5 HDDC2 HDGFL3 HECTD3 HEMK1 HEMK2 HERC3 HERC4 HES2 HEXB HGH1 HIF3A HINFP HIPK2 HIRIP3 HIVEP2 HJURP HK1 HLA-A HLA-DOA HLF HMGA2 HMGB2 HMGCS1 HMMR HNRNPA0 HNRNPA1 HNRNPA2B1 HNRNPAB HNRNPC HNRNPF HNRNPH1 HNRNPL HNRNPM HNRNPR HOOK2 HOXA10 HOXA5 HOXB5 HOXB6 HOXC11 HOXC6 HPCA HPRT1 HPS5 HPS6 HPSE2 HR HRH3 HROB HSD17B14 HSD17B7 HSD17B8 HSP90AA1 HSPA1L HSPA2 HSPA4 HSPA8 HSPB1 HSPB7 HSPBAP1 HSPBP1 HSPD1 HTATSF1 HTR2A HTRA2 IARS1 IARS2 IBTK ICA1 ICMT ICOSLG ID3 ID4 IDH3B IDI1 IER2 IER3 IER5 IFIH1 IFNAR1 IFNGR1 IFRD2 IFT27 IFT38 IGFBP3 IGFBP4 IGFBP5 IGFBP6 IGSF9B IL15 IL1B IL1RAP IL23A IL2RA IL2RG IL4R IL7 ILK IMP4 IMPA1 IMPA2 IMPACT IMPDH1 IMPDH2 ING4 INPP5A INTS14 INTS5 INTS8 IPO13 IPO7 IPO8 IQCK IQSEC2 IRAK1 ITGA5 ITGA6 ITGA7 ITGA9 ITGAM ITGB1BP1 ITGBL1 ITIH5 ITK ITPKA ITPKC ITPR3 JADE1 JAK3 JAM3 JCAD JHY JMJD1C JMJD6 JPT1 JTB JUP KALRN KAT8 KCNB1 KCNC4 KCNH6 KCNIP2 KCNJ2 KCNJ6 KCNJ9 KCNK7 KCNN4 KCNQ1 KCTD12 KCTD15 KCTD3 KCTD9 KDELR2 KDM2A KDM3A KDM6B KDM8 KDR KHDRBS1 KHDRBS3 KIAA1549L KIF15 KIF18B KIF1A KIF1C KIF22 KIF2C KIF4A KIFAP3 KIFC1 KIRREL1 KITLG KLF2 KLF3 KLHDC8A KLHL24 KLHL26 KLHL3 KLHL36 KLK1 KLK12 KLRC3 KNL1 KNTC1 KPNA1 KPNA2 KPNA3 KPNB1 KRT10 KRT17 KRT37 KRT7 KRT75 KTN1 LAIR1 LAMA4 LAMC1 LAMC3 LAMTOR2 LANCL1 LAP3 LAPTM4B LARP1 LARP4 LARS1 LASP1 LAT2 LATS1 LCMT2 LDAF1 LDHB LEPROT LGALS1 LGALS3 LGR5 LHPP LIAS LIG1 LILRB5 LIMD2 LIMS2 LIN7B LIN7C LIPE LIPG LMNB1 LMO2 LPAR3 LPAR6 LPCAT1 LPGAT1 LRIG2 LRP10 LRP12 LRP2 LRP3 LRP5 LRP8 LRPAP1 LRPPRC LRRC20 LRRC41 LRRN2 LRRN3 LSM2 LSM3 LSM4 LSM6 LSM7 LUZP2 LY6G6C LY6H LY96 LYN LYPLA1 LYRM1 LYVE1 M6PR MACF1 MAD2L1 MAGED1 MAGEH1 MAK16 MALT1 MAML1 MAN1C1 MAN2A1 MAN2C1 MANSC1 MAP2K2 MAP2K3 MAP2K7 MAPK11 MAPK7 MAPRE2 MARCKSL1 MARF1 MARK4 MAST1 MATN2 MAU2 MBTPS1 MCCC1 MCCC2 MCFD2 MCM10 MCM2 MCM3 MCM3AP MCM6 MCMBP MCOLN3 MCTS1 ME1 ME2 MECOM MED1 MED17 MED20 MED22 MED24 MED6 MEF2A MELK MEN1 MEPCE MEST MET METAP1 METRN METTL13 METTL17 METTL18 METTL9 MFF MFN2 MFSD6 MGAT1 MGLL MICAL3 MICALL1 MICB MID1 MIF MIS18A MKI67 MKRN1 MLF1 MLH1 MLH3 MLLT11 MLPH MLX MLXIP MMACHC MMP1 MMP15 MMP17 MMP2 MMP24 MMP9 MN1 MOB3B MOCS1 MOCS3 MPDZ MPG MPHOSPH9 MPP2 MPPE1 MPPED1 MPPED2 MPRIP MPZL1 MRFAP1L1 MRNIP MRPL12 MRPL16 MRPL17 MRPL19 MRPL20 MRPL3 MRPS16 MRPS28 MRPS30 MRPS33 MRPS34 MRPS7 MRTFB MRTO4 MSH6 MSL2 MSMO1 MSRB2 MST1R MT1F MT2A MTCH2 MTDH MTERF1 MTERF4 MTFR1 MTG1 MTHFD1 MTHFS MTMR6 MTREX MTRF1 MUS81 MVK MXD1 MXD4 MYBL2 MYBPC3 MYCL MYL12B MYL5 MYO10 MYO16 MYO1D MYO9A MYOF MZT2A NAA10 NAA15 NACA NAE1 NANS NAP1L1 NARS2 NAT10 NCAPD3 NCAPG2 NCAPH NCAPH2 NCBP1 NCF2 NCOA1 NCOR2 NDC1 NDOR1 NDP NDRG1 NDST3 NDUFA3 NDUFA8 NDUFA9 NDUFAF3 NDUFB11 NDUFB3 NDUFC1 NDUFS7 NDUFS8 NDUFV1 NEB NECTIN2 NEFH NEK2 NEK3 NELFE NENF NET1 NEU3 NEUROD6 NF1 NF2 NFE2 NFIX NFKBIA NFYC NHERF1 NHERF2 NHP2 NIBAN1 NIF3L1 NIPA2 NIPBL NIPSNAP1 NISCH NIT2 NKAPD1 NKTR NLE1 NLK NLRP2 NME4 NNAT NNMT NOAZFP NOCT NOD1 NOL3 NOLC1 NONO NOP16 NOP56 NPC1 NPC2 NPDC1 NPL NPM3 NPY NR2F6 NR4A3 NRAS NRDC NRDE2 NRF1 NRIP1 NRP1 NRXN1 NRXN2 NRXN3 NSD2 NSL1 NSMCE4A NT5C NT5DC2 NTF3 NTSR2 NUAK1 NUCKS1 NUDC NUDCD3 NUDT1 NUDT13 NUDT15 NUDT18 NUDT6 NUP188 NUP42 NUP50 NUP54 NUP58 NUP62 NUP85 NUP88 NUP98 NUPR1 NUSAP1 NVL NXPH4 NYNRIN OASL OAZ1 OCRL ODF2 OGN OLA1 OLFML1 OLFML2A OMD OPLAH OR10H3 OR12D3 ORAI2 ORC1 OS9 OSER1 OTUD4 OVOL2 OXA1L OXLD1 OXSR1 P2RX5 P4HB PA2G4 PABPC1 PACRG PAFAH1B3 PAFAH2 PAICS PAK4 PANK3 PAQR4 PARL PARP1 PARP11 PARP2 PARPBP PARVA PATJ PBK PCBP4 PCCB PCDH12 PCDHA9 PCDHGC3 PCID2 PCIF1 PCLAF PCM1 PCMT1 PCNA PCOLCE2 PCSK1 PCSK6 PCYT1B PDCD1LG2 PDCD5 PDCD6IP PDE4B PDE5A PDE6D PDE7B PDE9A PDHB PDHX PDIA5 PDIA6 PDLIM3 PDLIM7 PDPR PDSS1 PDXK PDZD7 PEBP1 PEG10 PEG3 PES1 PEX6 PFN1 PGAM1 PGAP1 PGM1 PHACTR2 PHB1 PHB2 PHC3 PHF8 PHGDH PHKG2 PHTF2 PHYH PI4K2A PIAS4 PIEZO2 PIGB PIGC PIGK PIK3CA PIK3CG PIK3R4 PIK3R5 PIN1 PIP4K2B PIP5K1C PIR PITPNA PITPNM1 PITRM1 PITX2 PKM PKP1 PLA2G15 PLA2G4A PLA2G4C PLAAT3 PLAAT4 PLAT PLAUR PLCB2 PLCH2 PLEC PLEKHA1 PLEKHA2 PLEKHB2 PLEKHH3 PLGRKT PLOD3 PLP2 PLPP3 PLS1 PLXNB2 PLXNB3 PMM1 PNISR PNKP PNMA2 PNMA8A PNN PNO1 PNOC PNP PNPO PNRC1 POLD3 POLD4 POLE2 POLH POLL POLR1C POLR2B POLR2G POLR2I POLR2K POLR2L POLR3B POLR3D POLR3F POLR3G POLRMT POMT2 PON3 POP4 POP5 POPDC2 POR PORCN POU3F3 POU6F1 PPARA PPCDC PPIA PPIC PPIE PPIL2 PPM1G PPME1 PPP1CA PPP1R10 PPP1R12A PPP1R16B PPP1R17 PPP1R26 PPP1R9A PPP2R2A PPP2R3A PPP2R5E PPP4C PPP6R3 PRAMEF10 PRCC PRDM10 PRDM13 PRDM2 PRDX1 PRDX3 PRIM1 PRIM2 PRKACA PRKAG1 PRKCA PRKCH PRKCSH PRKD3 PRKDC PRKG1 PRKN PRKRIP1 PRKX PRMT1 PRNP PROZ PRP4K PRPF19 PRPF4 PRPF40A PRPH2 PRPSAP1 PRRC2B PRRC2C PRSS22 PRUNE1 PRUNE2 PSAT1 PSIP1 PSKH1 PSMA3 PSMA5 PSMA6 PSMA7 PSMB1 PSMB4 PSMB9 PSMC1 PSMC4 PSMC6 PSMD1 PSMD10 PSMD11 PSMD2 PSMD3 PSMD4 PSMD8 PSMD9 PSME1 PSME3 PSME4 PSMF1 PSMG1 PSORS1C2 PTAFR PTBP1 PTBP2 PTCD2 PTCD3 PTDSS2 PTGDR PTGER4 PTGES PTGES3 PTK2B PTK7 PTMA PTPN11 PTPN12 PTPN22 PTPRC PTPRD PTPRK PTPRN PTPRO PTPRU PTTG1 PWP1 PXDN PYCR1 PYCR3 PYGB PYGL PYROXD1 R3HCC1L RAB11FIP2 RAB11FIP5 RAB17 RAB1B RAB23 RAB26 RAB27A RAB29 RAB33B RAB38 RAB4B RAB5A RAB5IF RAB6B RAB7A RACGAP1 RAD23A RAD51C RAD54B RAD54L RADX RAE1 RAF1 RALA RALGAPA1 RALGDS RAN RANBP6 RAP1GAP RASA2 RASGRP2 RASGRP3 RASSF8 RB1 RBM28 RBM3 RBM34 RBM41 RBM42 RBM6 RBM8A RBMX RCC1L RCHY1 RCL1 RCN1 RCN2 REC8 REEP2 REL RER1 RERGL RFC2 RFC3 RFTN1 RFWD3 RFX3 RGCC RGL2 RGP1 RGS14 RGS19 RGS9 RHBDF2 RHOA RHOF RHOG RHOT1 RING1 RIPK2 RIT1 RIT2 RLIG1 RMDN1 RMI1 RNASE6 RNASEH1 RNASEH2A RND2 RNF114 RNF144A RNF19B RNF25 RNF31 RNF44 RNF6 RNFT2 RNGTT RNH1 RNMT RNPS1 ROBO4 ROGDI ROR2 RORC RPA1 RPA2 RPA3 RPAP2 RPF1 RPGRIP1L RPIA RPL11 RPL13 RPL13A RPL14 RPL15 RPL17 RPL23A RPL24 RPL28 RPL31 RPL32 RPL35A RPL36 RPL37 RPL41 RPL5 RPL6 RPL7A RPLP0 RPLP1 RPLP2 RPP30 RPP40 RPRD1A RPS12 RPS13 RPS14 RPS15A RPS20 RPS21 RPS23 RPS25 RPS27 RPS27L RPS4X RPS4Y1 RPS5 RPS6KA1 RPSA RPUSD2 RRAGA RRAGC RRBP1 RRM1 RRP1 RRP1B RSAD1 RSL1D1 RSL24D1 RTCB RTN2 RTP4 RTRAF RUVBL1 RWDD1 RXYLT1 RYR2 S100A10 S100A11 S100A12 S100A13 S100A9 S100P S1PR5 SACS SAMD9 SBNO1 SCAMP2 SCAMP4 SCAND1 SCARB1 SCCPDH SCGB1D2 SCN3B SCN4A SCRIB SDC1 SDCBP SDF2L1 SDHA SDHB SEC11A SEC13 SEC14L5 SEC16A SEC23A SEC23IP SEC61A1 SEC61G SEH1L SEL1L3 SELENOW SELPLG SEMA3B SEMA5A SEMA6B SENP3 SENP7 SEPHS1 SERPINB13 SERPINB6 SERTAD2 SERTAD3 SETD2 SETD6 SF1 SF3A3 SFI1 SFPQ SGCB SGCD SGCG SGMS1 SGTA SH2B2 SH2D3A SH3BGRL SH3BP2 SH3BP4 SH3GL2 SHB SHCBP1 SHMT2 SHOC2 SHOX2 SHTN1 SIDT1 SIGLEC1 SIGLEC7 SIM1 SINHCAF SIRPA SIRT4 SIRT5 SIRT6 SKIC2 SKIC8 SKP2 SLAMF1 SLC11A2 SLC15A3 SLC16A1 SLC16A2 SLC16A5 SLC16A7 SLC19A2 SLC22A17 SLC23A2 SLC24A3 SLC25A11 SLC25A12 SLC25A32 SLC25A6 SLC26A4 SLC27A3 SLC27A6 SLC28A3 SLC29A3 SLC2A6 SLC2A8 SLC30A1 SLC35B1 SLC35F2 SLC37A4 SLC38A1 SLC38A2 SLC39A6 SLC3A2 SLC44A1 SLC4A3 SLC67A2 SLC6A9 SLC7A1 SLC7A4 SLC7A5 SLC9A2 SLF2 SLIRP SLIT3 SLITRK5 SMAD2 SMARCA2 SMARCA4 SMARCD2 SMARCE1 SMC2 SMC3 SMC4 SMCHD1 SMG8 SMPD3 SMPDL3B SMS SMTN SMYD3 SNAI1 SNAPC1 SNCB SNRK SNRNP200 SNRNP25 SNRNP40 SNRPA SNRPA1 SNRPB SNRPE SNRPF SNRPN SNUPN SNW1 SNX11 SNX13 SNX17 SNX27 SNX3 SNX5 SNX6 SOCS2 SOD3 SORD SOS1 SOX13 SOX2 SOX4 SPACA9 SPAG5 SPARC SPAST SPATA7 SPATS2 SPC25 SPCS1 SPCS3 SPDEF SPEG SPG11 SPG21 SPIDR SPOCK3 SPON2 SPOUT1 SPR SPRY1 SPTBN1 SPTBN2 SPTLC1 SPTLC2 SPTSSA SRBD1 SREBF1 SREK1IP1 SRM SRP9 SRRT SRSF3 SRSF5 SRSF7 SSBP1 SSPN SSR2 SSRP1 ST18 ST8SIA1 ST8SIA3 STAC STAG2 STAG3 STAMBP STK17A STK24 STK25 STK38L STK39 STOML1 STOML2 STON1 STXBP3 STXBP5L STYK1 SUGP1 SULT1A2 SUMO3 SUPV3L1 SUV39H1 SUV39H2 SUZ12 SYN1 SYNGR2 SYNGR3 SYNPO SYNRG SYT11 SYT13 SYT17 SYT5 SZRD1 TAB2 TADA3 TAF10 TAF4B TAGLN2 TAGLN3 TAPBP TARS1 TASL TATDN2 TAX1BP3 TBC1D4 TBCB TBCC TBCE TBL1X TBL2 TBL3 TBP TBR1 TBX1 TBX19 TCAF1 TCEA1 TCERG1 TCF4 TCFL5 TCIM TCN1 TCTA TECR TENT4A TEP1 TERF2IP TES TESK1 TET3 TEX261 TFAM TFAP2A TFB2M TFDP1 TFPI TFPI2 TFR2 TGFB1 TGFB1I1 TGFB3 THNSL2 THOC6 THTPA TIMELESS TIMM13 TIMM17B TIMM23 TIMM8B TIMM9 TIMP1 TINF2 TIPIN TIPRL TJAP1 TJP2 TLE1 TLE4 TM4SF1 TM6SF1 TM9SF2 TMBIM6 TMCO1 TMCO6 TMED2 TMED3 TMED5 TMEM106C TMEM109 TMEM11 TMEM135 TMEM147 TMEM184B TMEM204 TMEM222 TMEM258 TMEM35A TMEM39B TMEM40 TMEM50A TMEM59L TMEM74B TMEM97 TMPO TMSB10 TMX1 TNFAIP6 TNFRSF10B TNFRSF21 TNFSF12 TNFSF14 TNFSF15 TNFSF8 TNMD TNN TNNI3 TNNI3K TNNT3 TNPO1 TNPO2 TOLLIP TOM1L2 TOMM20 TOMM22 TOMM34 TOMM40 TOP2A TOP2B TOPBP1 TOR3A TP53 TP53BP1 TP73 TPGS2 TPI1 TPK1 TPM2 TPO TPPP3 TPR TPST2 TRAF2 TRAF3 TRAK1 TRAP1 TRAPPC13 TRAPPC14 TRAPPC3 TRAPPC4 TRIAP1 TRIB3 TRIM2 TRIM3 TRIM44 TRIM45 TRIM62 TRIP13 TRMT1L TRPC6 TRPM1 TRPV2 TRRAP TSC22D2 TSKS TSLIG3A TSNAX TSPAN14 TSPAN3 TSPAN32 TSPAN4 TSPAN6 TSPAN9 TSPYL1 TTC31 TTK TTPAL TUBA1A TUBA1B TUBA4A TUBA4B TUBB TUBB2A TUBB3 TUBB6 TUG1 TUSC3 TWSG1 TXK TXLNA TXN TXN2 TXNL4A TXNRD1 TYMS U2AF1 U2SURP UAP1 UAP1L1 UBA5 UBA52 UBAP1 UBE2C UBE2D3 UBE2D4 UBE2G1 UBE2G2 UBE2J1 UBE2M UBE2S UBE2Z UBP1 UBR2 UBXN1 UBXN7 UFSP2 UGCG UNC119B UNC13A UNC50 UNC5C UNC93B1 UNG UPF3A UQCR10 UQCRC2 UQCRFS1 UQCRH URM1 UROS USF2 USP10 USP11 USP22 USP33 USP48 USP49 USP8 UTP11 UTP20 UVRAG VAC14 VAMP4 VASH1 VAT1 VBP1 VCL VDAC1 VIL1 VIPAS39 VKORC1 VNN1 VPS13C VPS33A VPS4A VPS72 VRK1 VTI1B VTN VWA1 WAC WARS2 WBP2 WDR1 WDR43 WDR45B WDR6 WDR74 WDR77 WDTC1 WEE1 WIPF2 WNT6 WRAP53 WTAP WWP2 XBP1 XPO1 XPO7 XPOT XRCC5 YBX1 YIPF4 YIPF5 YIPF6 YLPM1 YME1L1 YPEL1 ZBBX ZBTB14 ZBTB16 ZBTB17 ZBTB32 ZBTB33 ZBTB7B ZC3H14 ZCCHC2 ZCCHC24 ZCCHC4 ZCCHC8 ZDHHC24 ZDHHC6 ZFP36L1 ZKSCAN7 ZKSCAN8 ZMIZ2 ZMYND10 ZMYND8 ZNF132 ZNF136 ZNF146 ZNF202 ZNF215 ZNF224 ZNF227 ZNF235 ZNF239 ZNF250 ZNF277 ZNF280D ZNF318 ZNF34 ZNF354A ZNF395 ZNF408 ZNF419 ZNF428 ZNF467 ZNF484 ZNF500 ZNF550 ZNF576 ZNF592 ZNF593 ZNF654 ZNF669 ZNF711 ZNF75D ZNF768 ZNF770 ZNF771 ZNF79 ZNF862 ZNHIT3 ZNRD2 ZWILCH ZYX
